Gene lists read by software from the paper's tables and supplementary files (Rummagene). Names were converted to human gene symbols, whatever the organism studied; row order is not kept.

Genes (20): DSCAML1, IRS1, FEZF1, SLC7A5, NUP153, EVX1, MPPED2, PRDM16, PRKCE, NCKAP1, TNFRSF13C, LAMC2, PAX6, TFAP2E, CRABP1, RGS6, ARIH1, PLXNA4, ZNF549, SKIDA1
Column: v1.xml-Table_2-Gene_Symbol

Paper: PMC13664758
